Paper: PMC10258330
Source: Rummagene, which extracts columns of genes from supplementary tables. Genes are given as human symbols even where the study used another organism, and not in the table's order.

Column: Table_2.xlsx-Sheet1-BATF2
Caption: Click here for additional data file
Genes (44): CMPK2, SAMD9L, ETV7, SIGLEC1, IFI6, IFI35, IFI44, RSAD2, ISG15, PLSCR1, HESX1, IFIT1, SERPING1, USP18, OAS1, SCO2, LY6E, IFI44L, XAF1, MX1, IL1RN, IFIH1, RIGI, DDX60L, PARP9, EPSTI1, ZCCHC2, SPATS2L, ZBP1, DDX60, RTP4, TRIM6, OAS3, OASL, IFIT5, IRF7, PNPT1, HERC6, HERC5, LAMP3, CCR1, IFIT2, IFIT3, OAS2

Column: Table_1.xlsx-Sheet1-A2M-AS1
Caption: Click here for additional data file
Genes (210): JUP, CATSPERT, PHACTR1, ZNF684, FCGR1A, WIF1, AXL, H2BC17, CIMIP2B, ANKRD22, WNT1, INPP5B, PLSCR4, CD1B, KLHL32, PRSS35, MYT1L, PABPC4L, DDX60L, IFIT2, GBP1, NTN4, LIN28A, CXCL10, RSPH9, IRF5, UGT2B28, ZCCHC2, HERC6, MT2A, CD1C, FRRS1, ANKRD30B, ISG15, PTPRN2, MX1, IRF7, REEP6, GPR34, HERC5, SHOX, ADGRD1, KLHL13, CYP2J2, OTUD7A, SIGLEC1, FRMD3, IFI6, COXFA4L3, CD274, C5orf47, HPR, SLC12A8, IL21, SERPING1, CXCL11, ZBP1, NCAPH2, SLC60A1, ATXN7L2, KIF23, PDCD1LG2, ZNF462, IFIT1, TMEM140, COL6A3, PLCD4, MRC1, DHRS9, IDO1, BTBD18, PMAIP1, ZNF549, HKDC1, DNAAF1, COX19, ZNF782, IL1RN, CCL8, OAS3, KLHDC7B, CMPK2, TPPP, TMEM255A, LILRA3, SPRED1, IFI44L, USP18, WBP2NL, NEK2, GPR162, IRGM, CYBRD1, TMPRSS11E, SMTNL1, KANK3, NTNG2, IFI35, SLC13A1, KIAA1958, EPHA2, CEACAM1, PLA2G4C, RTN1, RSAD2, EPPK1, UNC45B, PPP1R1C, ABCA1, OASL, SUPT16H, CCR1, SPATS2L, FAP, HES4, HESX1, SAMD9L, RIGI, OAS2, H2BC5, OTOF, C7orf57, CCRL2, LY6E, IL23R, PEG10, RGS17, ERICH3, FAM110C, MS4A4A, ZNF408, C2CD3, CCNA1, SCO2, LGALS3BP, EPHA3, ETV7, CRIP2, IFIH1, NRN1, BAALC, EMC9, RAD9B, CCDC160, CNN3, CACNA2D3, APBA1, RTP4, ABO, LTK, EPHB2, OAS1, IFI44, NLGN4X, CASP5, PLSCR1, GBP5, EPSTI1, CFAP206, DPYSL4, XAF1, NEXN, CCDC122, MFGE8, SLC22A12, IFIT5, CACNB1, DDX60, P2RY6, SMN1, TRIM6, KLHDC8B, AKAP12, ALDH1A1, DUSP5, RAVER2, H2AC17, NRCAM, IFIT3, ZNF417, WDR86, MRGPRX3, MID2, ISM1, RPH3A, DHX58, AFAP1, MATCAP1, AIM2, SRRM5, IFI27, KRT5, PNPT1, BATF2, LAMP3, ZNF649, CFAP410, FBXO6, CCL2, CIMIP4, TRPM7, PARP9, MLANA, H2BC9, ZNRF3, ITGA1, UCHL1, PDZD7, BRS3, SPACA1
